Paper: PMC4834321
Gene lists read by software from the paper's tables and supplementary files (Rummagene). Names were converted to human gene symbols, whatever the organism studied; row order is not kept.

Column: ECE3-6-2359-s001.xls-Table_S1_Tas2r_mouse_human-Human
Caption: Table S1. GenBank accession numbers for human and mouse Tas2r sequences that were used for blast researching the zokor Tas2r genes. Table S2. Primers (5′ to 3′) for amplifying and sequencing the Tas2r genes of zokors. Table S3. Plants found in zokor over‐winter caches or vicinity quadrats and their tastes as well as overall appearance frequencies in the 56 burrow systems. Table S4. Composition (weight percentage) of plants with different tastes in caches and quadrats. Table S5. Food selection and genotype distribution at the DNA level of the 56 zokors. The major genotype and minor genotype(s) were marked as 1 and 0, respectively. Table S6. Food selection and genotype distribution at the AA level of the 56 zokors. The major genotype and minor genotype(s) were marked as 1 and 0, respectively  Click here for additional data file
Genes (25): TAS2R1 TAS2R10 TAS2R13 TAS2R14 TAS2R16 TAS2R19 TAS2R20 TAS2R3 TAS2R30 TAS2R31 TAS2R38 TAS2R39 TAS2R4 TAS2R40 TAS2R41 TAS2R42 TAS2R43 TAS2R45 TAS2R46 TAS2R5 TAS2R50 TAS2R60 TAS2R7 TAS2R8 TAS2R9
